Paper: PMC7869026
Gene lists read by software from the paper's tables and supplementary files (Rummagene). Names were converted to human gene symbols, whatever the organism studied; row order is not kept.

Column: v1.xml-Table_3-Gene
Genes (13): AFP, ALOX5AP, CD37, CTLA4, DPAGT1, GLYAT, IQGAP1, LAPTM5, MTHFD1, POSTN, RAB31, TARBP1, VCAN
